Source: Rummagene, which extracts columns of genes from supplementary tables. Genes are given as human symbols even where the study used another organism, and not in the table's order.

Genes (10): APOA4, C2, SERPINA7, CA1, CFD, FGB, CHI3L1, FGG, KDR, FGA
Column: 41598_2025_Article_98327.nxml-Table_1-Gene_name

Genes (10): KDR, RNASET2, MYOC, CST3, LTBP2, SPP1, CHI3L1, SPARC, PPIA, PFN1
Column: 41598_2025_Article_98327.nxml-Table_2-Gene_name

Paper: PMC12008405
